Paper: PMC9327406
Gene lists read by software from the paper's tables and supplementary files (Rummagene). Names were converted to human gene symbols, whatever the organism studied; row order is not kept.

Column: 12951_2022_1556_MOESM1_ESM.docx-3-Antibody
Caption: MAECs, gene expressions of vascular endothelial growth factor (VEGF), VEGF receptor 2 (KDR), hypoxia-inducible factor-**1**  Additional file 1: Table S1. Mean diameter size and tensile modulus of PCL/VMT composite scaffolds. Table S2. Released ion concentration of Si and Mg in cell culture medium after incubation for 2 days in the presence of PCL/5%VMT scaffolds. Table S3. Quantitative Real-time PCR primer sequences. Table S4. Antibodies used for Western blot or Immunofluorescence. Figure S1. SEM images of the PCL, PCL/2.5%VMT, PCL/5%VMT, and PCL/10%VMT fibrous composite scaffolds. Figure S2. XRD patterns of PCL, PCL/VMT, and VMT NSs. Figure S3. Size distributions of the PCL, PCL/2.5%VMT, PCL/5%VMT, and PCL/10%VMT fibrous composite scaffolds.Figure S4. (A) Stress-strain curves and (B) tensile modulus ofthe PCL, PCL/2.5%VMT, PCL/5% VMT, and PCL/10%VMT composite scaffolds. Figure S5.(A) SEM images and (B) corresponding size distributions of the PCL, PCL/2.5%VMT, PCL/5%VMT, and PCL/10%VMT composite scaffolds immersed in PBS solutions for 14 days. Figure S6. In vitro hemolysis assay of the PCL, PCL/2.5%VMT, PCL/5%VMT, and PCL/10%VMT composite scaffolds. (A) Photographs and (B) absorbance of supernatants of RBCs exposed to different samples. Figure S7. Effects of PCL/VMT composite scaffolds on NO production in MAECs. (A) Representative fluorescent images of intracellular NO production detected by using DAF-FM probe after incubation for 72 h. (B) The amount of NO released into cell medium from MAECs cultured on the different composite scaffolds after incubation for 72 h using Griess reaction assay kits. Figure S8. Effects of PCL/VMT composite scaffolds on the expression of inflammatory factors in RAW 264.7. Relative mRNA expression of iNOS and Arg in the RAW 264.7 treated with PCL, PCL/2.5%VMT, PCL/5%VMT, PCL/10%VMT without (A) and with (B) LPS
Genes (7): KRT14 PECAM1 VEGFA GAPDH EMCN NOS3 KRT10
